Gene lists read by software from the paper's tables and supplementary files (Rummagene). Names were converted to human gene symbols, whatever the organism studied; row order is not kept.

Genes (5): GRIN2C, GRIN2B, GRIN2D, GRIN2A, GAPDH
Column: v1.xml-Table_2-Gene

Paper: PMC2740488
